Gene lists read by software from the paper's tables and supplementary files (Rummagene). Names were converted to human gene symbols, whatever the organism studied; row order is not kept.

Genes (1316): UBE2I, UBR5, MGA, PSMB1, SYT15, FUNDC2, PSMB3, ZFHX3, ADAMTS10, ZBTB7A, CHD8, ATP5F1C, DPY30, MADD, ZNF335, EIF3M, UPF1, UROD, NSMCE1, RAI1, PIGC, SPCS1, STMP1, C1QTNF7, ARPC4, ATP5ME, SYNE2, NIN, TPCN2, CCDC71, ZNF638, DTD1, TRANK1, COX16, CIMAP1A, SYT6, SNRPD1, ZNF707, KCNQ3, PSMG4, ADAMTS14, CALD1, EMG1, MRPL11, B9D1, SMCR8, MAMDC4, COX5B, PMF1, PNN, WDR81, SPEN, KCTD4, SF3B5, FRY, VPS25, MEGF8, YAE1, CEP290, REV3L, TMSB10, SETD1B, AMZ2, BTBD19, JPT2, ZNF154, CENPX, RHOA, ROR1, KRT10, RRBP1, PPP1CA, SPTBN5, RXRA, MINAR1, BOLA1, PSMA1, SPRN, ATM, PWP2, ARHGEF11, SRI, NAA38, RPP21, HIC2, BCL9L, DUSP11, ATXN1, SHE, SOX10, ZNF160, CCN4, ZNF264, TXNL1, PLXNA1, VDAC3, TMEM14B, PFDN5, RUSC2, MDN1, TRIAP1, HIC1, DYNC1H1, SLFNL1, GON7, MED18, COX7A2, PDCD10, PSMD7, PRELID3B, ELL, GOLGB1, PCDHGB3, ZNF32, PPP1R12C, TMEM223, CHMP5, PSMD10, MAP1A, CREBBP, AHNAK, ZNF407, TAF9, VASH1, SYTL5, ATXN10, GPC1, NCOR2, AFAP1, FOXJ3, CKS1B, BTBD18, TALDO1, COMMD9, DAB2IP, SDF2, RBM12B, KRTCAP2, ATP5IF1, PIP5K1C, TMEM134, INO80D, AGAP6, TTBK2, RPA3, TXLNA, DYRK1A, PRRC2B, SYNM, NUBP2, ZSWIM8, RFC2, PFDN6, KIF26B, VMA12, VPS72, YLPM1, NISCH, MIF, SKI, TNKS2, MROH1, PARD3B, VHLL, EMC8, GIGYF1, CACNA1C, TMEM14A, ISCA2, TECTA, TECPR1, ZNF609, SNRNP27, SCAF4, ANKDD1A, SNRPB, KMT2A, GUK1, CIAO2B, HUWE1, MRPL16, PPRC1, SFXN3, ZKSCAN1, ZNF81, TPRKB, TACC1, CNIH4, PRAM1, TXN2, LAMTOR4, VPS29, METTL1, TSHZ2, SAFB, UBE2N, ZC3H4, PKD1, MYO9B, BACH1, HTT, ADGRA2, BOLA3, CISD2, NDUFA12, GON4L, SYNJ2, PEAR1, CELSR1, MASP2, SLC25A34, HCFC1, CHD3, TSFM, FOXP1, ERAL1, CYP21A2, BCL2L2, CINP, ITIH4, PGP, PARD6A, MUC16, IFFO1, CFAP410, SRP19, PLCB2, LENG8, FARP2, DCTN3, TXNDC9, ANKRD11, KIF21B, PLXNA3, ZNF548, VAV2, NUTF2, DPM3, SBF1, MRPL51, PLEKHM3, GPATCH8, LARP1, EMC4, HAX1, C1QTNF1, MRPL38, SPTAN1, DOT1L, TXN, CPSF1, BTAF1, MRPL27, ZSCAN20, WTIP, HINT1, ENSA, IFT43, ECI1, MRC2, NTN5, WDR4, NFU1, MYO9A, CILP2, COL16A1, MRPL58, AP4E1, ATP5MF, CD93, TSEN15, SIK3, CHCHD5, GPX4, MAU2, SLC12A4, USP39, COL6A2, EBLN2, ARHGAP30, COL1A1, CNOT6, SELENOH, NDUFA2, CCDC9B, ATG16L2, CALM2, PPA2, ROCK1, FASTKD3, THAP1, NCDN, MEF2A, HSCB, LYSMD1, VENTX, TRMT112, NDUFA9, DOCK8, NDUFC2, NDUFAB1, SDHAF4, PILRB, MAD2L1, SNRPG, ATF7, EPPK1, MYO5A, SUCLG1, KCNIP2, TMEM106C, RNF169, ABHD10, ITPRIP, LSM3, NRK, PXMP2, LAMA5, MRPL9, C4A, PALM2AKAP2, ANTXR2, NMRAL1, SEC61B, CENPS, UNC5B, CHD6, ZNF37A, PCNX3, AP5B1, CEP85L, MARVELD1, APOO, CYTH3, KHNYN, DTX4, TBCB, FAM162A, HELZ2, ATP5MC1, UQCC3, IAH1, COL27A1, ABCC5, CUTA, PRDM6, PCSK7, HSPE1, TSACC, MLLT6, GTPBP8, MIDEAS, ZNF224, SNF8, MCM3AP, SDHAF3, L3MBTL1, PTRHD1, UNC50, PRR12, RUNX2, RBM25, PRPSAP2, ZNF593, SUFU, TANC1, NR2C2, ZC3H7B, ATP5F1E, JTB, CDK4, CPZ, ADGRF5, COL14A1, CCDC9, CHN2, ZBTB21, AJUBA, TMEM9, PPIL1, SNRNP25, FOXO3B, GBF1, TRUB2, ATP23, GSTO1, CCND2, MRPL55, TMEM219, GABARAP, CHRD, SF1, DYNLRB1, SUPT4H1, TRAPPC2L, EHD2, DLGAP4, JPH2, NDUFA7, ARAP1, POLB, H2AZ1, GPN3, NDUFS8, INO80E, LSM5, TRPT1, HAUS1, SMIM26, SFMBT2, ASAP3, ATOX1, SNRPB2, NBPF14, ELP5, FAM193B, DOP1B, HIVEP1, NT5C3B, NDUFAF3, ZNF337, MRPL45, XTBD1, ZNHIT3, ING4, KMT2E, METTL26, NDUFB6, ACOT13, RPP25L, RAB32, H3-3A, COPS6, ARHGEF18, DCTPP1, SF3B6, UQCC5, BLVRB, PDGFRA, CHSY1, ZCCHC24, PSENEN, POLR2G, PARK7, HNRNPUL2, EIF4EBP3, COMMD8, NDUFB7, KANK2, NPIPB5, PTTG1IP, LCMT1, JAKMIP3, ANO6, TXNDC17, SMIM30, NDUFA11, EIF3A, EIF5A, JAGN1, MRPL10, MINDY2, SRSF3, MYH7B, HCAR2, URB1, ZC3H11A, SPEG, UQCR11, HIPK1, DDX47, JUN, SEMA3C, GLI2, IQCN, TMEM186, COA5, SMIM19, NENF, POLR1H, BICRA, PPP1R35, PSMD14, ARHGEF15, MRPS7, TSSK4, SAMD4A, NNAT, DRG1, ARHGAP6, BIRC5, VPS13D, TSNAX, MDP1, ETV2, LHFPL4, UBL5, COX8A, SLK, CNTF, FIS1, TRAPPC10, HIVEP3, MRPS23, ADH5, CRY2, IRGC, TNXB, RWDD2A, TULP4, CEP250, TMEM183A, KCNJ14, MMADHC, COL5A1, AVIL, OST4, PIKFYVE, TBCA, VKORC1, COL4A2, FOXK1, AGAP5, BRWD1, POP5, MCRIP2, RIC1, AP3D1, SRGAP1, STAB1, ANAPC10, LRRK1, BLOC1S1, YARS2, MAP3K5, TEP1, ACIN1, CCDC59, DOCK1, SYNGAP1, LAMTOR2, ZNFX1, SLC25A5, MRPL28, MIEN1, AGO1, XYLT1, MRPL52, MTF1, FAU, GOLGA3, MRPL23, TRAPPC6A, METTL5, NLGN2, ZNF469, PNO1, NSD1, POLR2I, ZNF697, SPTBN2, NTHL1, DOK6, ZNF827, PFKL, UQCRQ, HSPG2, UBE2E1, TCF20, ARHGAP32, CTNND1, MED11, GADD45GIP1, NIT2, CDK5, PSMA7, TNRC18, BET1, CCDC88C, NDUFC1, LSM7, LAMTOR1, TOMM22, SNRPE, CHCHD2, CKS2, MRPL2, COX6B1, KIRREL1, GARRE1, MEA1, ARHGAP35, MPC2, PODN, SCAND1, INSR, LSS, ALPK3, PRPF38B, PSMA6, TNS2, ADAMTSL2, DYNC1LI2, ZNF805, TAOK2, SDHAF2, GALNT15, ZNF592, FMC1, HMGN2, MED13L, NKTR, KAT6B, SUB1, RALGAPA2, IQSEC1, MAGOHB, CEP164, CLTA, NDUFB2, NRIP2, TTC3, MLXIP, CEP20, NDST2, MED19, ARHGEF12, SRRM2, USP54, SAFB2, STON1, EHBP1L1, EMILIN1, NODAL, TIMM17B, TNS1, SRP9, CCT4, RRP1B, RPL23A, FLT4, SNAPIN, PFN1, SPDYE1, COPZ1, NAXE, KLF13, PDZD11, PSMD9, LCAT, PRKD2, POM121, SETX, PIEZO1, PPIA, RPLP2, ICOSLG, AMER1, ZMIZ1, PTPN21, KRTAP5-9, HECTD4, MUC4, VPS13B, TFB2M, SLC50A1, BICD2, RPS10, ARHGEF17, GPR35, PREX1, FAM53B, DERA, PHF2, GOLGA6L9, NOTCH1, GRM6, ZNF841, EIF6, AKAP13, NME1, GCA, MIER2, MED31, AGPAT3, LATS2, PRDX4, GEMIN2, LRCH1, IRAG1, AXIN2, RBM33, ARL6IP1, PLCB3, TIMM9, LDLRAD4, PTPMT1, OGA, TMEM14C, PAM16, BOLA2, DLG5, TINCR, PCDHGC5, NSL1, NHP2, TMEM107, RNASEK, ARHGAP19, NBEAL2, NDUFS5, CHST15, UBE2A, TPO, KDR, ITSN1, HCFC1R1, SIRPA, SCCPDH, CENPM, AUTS2, DSTYK, SIK1, RGPD4, PRDM15, TLCD1, IMMP1L, STAMBP, PITPNM2, ATP5MJ, NBPF10, NAA20, VAMP8, RPL39L, IGHMBP2, NDUFS3, JMJD1C, SLC35B1, TRIM71, NDUFS4, NCOA6, MRPL18, CELSR2, POLR2F, ANO4, PTPRS, ZNF236, KCNG2, ING5, MICOS10, HSBP1, KRTAP5-8, COL1A2, MORC3, IGDCC4, CNOT12, EP300, MRPS18A, TPI1, MMRN2, ZNF514, MZT2B, PCDHGA6, MTCL2, NEK9, TM9SF3, ZCCHC14, PCDHGB7, ZSCAN29, MRPL14, RUNX1, LILRA1, PRX, EVC, MRPL57, CCNB1, TMCO1, ABHD2, PHF5A, CNOT7, GINS2, NUP37, SPDYE6, ADAMTS17, KGD4, PCGF1, ZNHIT1, H2AC25, GTF2A2, ADCY9, EIF1, SNX30, SSR4, C1D, ZNF766, ARHGAP23, NPIPB3, ZNF445, MPRIP, PPFIA1, IRGQ, COA3, HDLBP, IFI27L2, MAD2L1BP, SIDT2, HINT2, LMTK2, YEATS4, IGIP, ZNF710, AMPD2, KDM6B, LYSET, CBY1, SNED1, MIX23, CENPQ, POLR2H, SPDYE5, CDHR5, TMEM132E, COPS4, RAD1, DNAH1, DCHS1, SMDT1, SELENON, TBC1D9B, MGST2, TMEM256, BRD3, PRRC2C, MRPL15, ARID5B, KRTCAP3, LRRN4CL, AKR7L, NFAT5, PEAK3, SYNJ1, PHB1, COX7B, SNTB2, PSMA2, RGPD6, PLCD4, FBXO4, SURF1, DDX3X, PTPRE, CCT7, MRPS35, SOWAHC, LIF, SEC16A, PPP4C, SDHAF1, SSR2, TACO1, CSNK2B, PTGFRN, RASA3, HAGH, MSRB2, SBNO2, C2CD2, BUD31, RHNO1, MSRB3, TAF10, CEMIP, TOMM6, C1QBP, ROMO1, ELOB, ADSL, HECW1, TRAPPC1, MYL6, SCNM1, PHLDB1, COPS3, SCRIB, GRK2, TSTD1, AKAP12, OCIAD2, PCNT, SHANK3, COX11, HNRNPC, BTF3, ZFTA, CELF1, MPV17, GPRASP1, MARK2, CBL, SEC11C, DGUOK, SLC19A1, POLE4, BCL7C, CETN3, FAM156A, ASH1L, COX6A1, SNRPD2, MRPL33, APC2, DIP2C, WDR83OS, RANGRF, TLN1, JRK, SEPTIN8, SGK2, AHDC1, MAML1, NOD1, CACNA1H, MPG, SH3RF3, MPLKIP, ZBTB4, TMEM42, MRPS18B, PCF11, ZBTB34, MAP3K9, KRTAP5-10, COX7C, SELENOK, MTFP1, INPPL1, CDC42BPG, CARHSP1, MBD5, PDCD11, EP400, FLNA, USP34, CENPH, AP1S1, ZC3H12B, PVRIG, PTPN14, ETS2, PPM1F, MRPL53, BPNT1, LSM2, METTL23, FKBPL, PSMB6, ATP5PD, SPATA13, NUDT16L1, PRDM10, GNG5, GOLGA2, SH3PXD2B, MACF1, JAG2, FBXW2, SON, MRPL24, MYH3, GPN1, ETV3, WAPL, MMAB, ATG2A, MRPS33, FLNB, JPT1, ACTL6A, ELOC, WDFY4, NT5C, RUBCN, GARIN1A, NUDT5, CRIPT, MNMIP1, UQCC2, TUBGCP6, TNNT2, GPX1, RPS3A, ZCCHC2, DMAC1, EHD1, NDUFAF4, BEAN1, GOLGA6B, STUB1, NCOA2, CMC2, ELP6, NELFE, DGKD, APRT, RAPGEF1, ZFYVE26, ZNF275, GNA11, NXT1, KDM4A, COX4I1, ADCY7, AAK1, DNHD1, CACNB2, APOBR, RNF5, NTPCR, RC3H1, NME2, CYSTM1, SERF2, FRMD4A, NPRL2, STAT2, PDZD4, GEMIN6, COL6A3, STOML2, COMMD1, NOP10, CCDC167, MRPL36, CAPN3, ANAPC11, MRPS24, COX14, FNDC1, EAPP, UTP18, SKIC8, AGTRAP, SERF1A, POLR2L, MRPS34, TIMM10, SNX17, KDM2A, SORBS1, ABL2, ANKRD52, ZEB1, SLC22A14, TRAM2, NDUFA6, PLCG1, GOLGA6L10, RANBP2, CCR6, TOM1L1, COA6, RTEL1, CHD2, CSMD2, PCDHGA12, HERC1, UBE2T, FOSL2, POLR3K, RPL38, ENG, CCDC166, PRICKLE2, ZNF462, ZNF587, SARNP, PHLPP2, COL7A1, POP7, ATRAID, PASK, KCNC3, MED21, CACTIN, SYNE3, RRP1, PCNX1, RAE1, COL8A2, NDUFB1, ADAM23, POFUT2, AGAP3, HSD17B8, LRP1, KSR2, TBC1D2B, LSM6, MYCBP2, IL16, DIP2A, RNF181, PPP6R1, ZFP36L2, SNU13, KMT2D, MRPL17, MVB12B, SH3D19, GABARAPL2, JCAD, TMA7, BANF1, TMEM18, ARHGAP31, ADI1, SMG6, NOL11, KRTAP5-7, IL17REL, PEX11B, ZNF776, ZZEF1, KIF7, COL8A1, SNRPC, TMEM208, APBB2, TNRC6A, POC1A, SETD9, GMNN, ATP6V1F, COA4, MEF2D, METTL9, ARF5, SUMO2, RIPK4, STX8, PFDN2, KATNIP, PEAK1, VCL, ZBTB43, DNM3, SPOP, ZNF142, COL6A1, SDHC, BRIX1, ZMAT5, NUTM2A, CCDC12, WWC3, PDXK, UQCR10, LYRM4, MTSS1, AGA, GIGYF2, PLIN4, NDUFB5, HDAC4, CAVIN1, ZNF618, ENOPH1, ZBTB40, FOXO3, PDZRN3, SHANK2, KIAA1217, ARHGAP39, COQ5, ILF2, TLN2, PPP1R12B, TRIM56, UBR4, SEC31B, SAP18, NDUFB4, PRADC1, CEP170B, MTHFR, RPS15A, HEATR5A, RBX1, CMC1, DYNLT1, NBPF11, INO80, SEC61G, PHF21A, PLEC, TOM1L2, TMEM86B, FAHD2A, TOMM5, OXLD1, OSBPL5, MSRB1, NUMA1, MROH7, ANKRD39, PACS1, KMT2C, MRPS21, ABCA8, POLR2J, ZNF696, DLC1, NDUFB10, NKD1, AMBRA1, DNAJC13, SPTA1, COL18A1, EIF1B, RRP8, AFF4, LTBP2, PKD2, ATP6V0C, NID2, HEG1, MYO15B, NUTM2G, MAP4K5, USP24, ZNF611, ZNF91, MRPL22, SH3PXD2A, PSMG3, TBC1D12, PSMD13, MAFK, RASGRF2, ZNF366, ATXN7, RAD51C, DOCK9, SSH1, KIAA1614, THRAP3, RPS19BP1, PRDX5, MRPL54, DYNLL1, ANKFY1, TIMM8B, HERC2, MAST2, TRRAP, NIPSNAP2, OSTC, TMEM258, PSMD4, FBXO8, LUZP1, PSMB4, METTL2A, ZNF211, PTPRF, RREB1, MLX, GIT2, POLR1A, CHD7, SHISA7, TJP1, ZNF549, YPEL5, SIVA1, EBF3, PCDHGA11, ARV1, TET3, SEM1, COPRS, NFATC2, SSC5D, ZNF471, SYNE1, GSTZ1, RPS6KA2, ATG10, CROCC, UBE2G2, TMEM141, TMEM147, SSBP1, MAPKBP1, COX7A2L, LRRC3, STK10, RPL26L1, ARPC3, ACP1, BAZ2A, MLLT1, ANKRD17, KDM4B, OBSCN, XRCC6, SS18L2, TMEM95, NPTX1, MPHOSPH6, MRPS14, AGAP4, ZNF106, SLIT2, DNPH1, RAN
Column: Table2.XLSX-Sheet1-Correlated_Gene
Caption: Click here for additional data file

Paper: PMC8733684
